Paper: PMC7074365
Source: Rummagene, which extracts columns of genes from supplementary tables. Genes are given as human symbols even where the study used another organism, and not in the table's order.

Column: genes-11-00183-s001.xlsx-Table_S2-Table_S2_qPCR_primer_sequences
Caption: Click here for additional data file
Genes (12): ACTB, ACVRL1, ADIPOQ, FNDC5, GPX1, HEG1, HEYL, IFRD1, ITGB3, NMRK2, PLCB1, SPARC

Column: genes-11-00183-s001.xlsx-Table_S5-Unnamed_10
Caption: Click here for additional data file
Genes (536): AARD, ABI3BP, ACR, ACRBP, ACRV1, ACSBG2, ACTL7A, ACTL7B, ACTL9, ACTRT2, ACTRT3, ACVRL1, ADAD1, ADAM2, ADAMTS10, ADAMTS7, ADAMTS8, ADAMTS9, ADAMTSL5, ADARB1, ADCYAP1R1, ADGRA2, ADGRL2, ADIPOQ, AFAP1L2, AGPAT2, AGTRAP, AIF1, AKAP3, ALLC, ANGPTL1, ANKRD2, ANXA13, ANXA9, APBB2, AQP8, ARC, ARHGEF28, ARHGEF9, ASB17, ASPN, ASRGL1, BACH2, BANF2, BCL2L14, BEST1, BHMT, BMP1, BPIFA3, BSCL2, BTBD16, C1QTNF6, C3, C7, CA14, CABS1, CACNG7, CALR3, CAPN11, CAPZA3, CARNMT1, CATIP, CATSPERG, CATSPERZ, CBY2, CCDC116, CCDC136, CCDC138, CCDC159, CCDC179, CCDC180, CCDC185, CCDC187, CCDC27, CCDC54, CCDC60, CCDC63, CCDC70, CCDC85A, CCDC87, CCER1, CCIN, CCL5, CCR9, CCT6B, CD164L2, CD320, CD3E, CD93, CDK6, CDRT4, CEACAM16, CETN1, CFAP221, CFAP263, CFAP65, CFAP70, CFAP74, CHD5, CHRDL2, CIART, CIMIP2A, CIMIP4, CLIC4, CLPB, CMTM1, CMTM2, CNBD2, CNMD, COBLL1, COL15A1, COL21A1, COL22A1, COL3A1, COL4A1, COL5A2, COMP, COMTD1, CORO2A, CPXM1, CREB3L1, CREB3L2, CRISP2, CRISPLD1, CRY1, CRYBG3, CTSC, CXCL14, CXCL9, CYP1A1, DACH1, DCLK1, DDX25, DECR2, DEPTOR, DERL3, DESI1, DKKL1, DLC1, DMRTC2, DNAAF1, DNAH11, DNAJB7, DNAJB8, DNAJC5B, DPCD, DPY19L2, DRC10, DRC2, DRC3, DRC5, DRC9, DYDC1, EBF4, ECHDC3, EDNRB, EFCAB6, EFNA4, ELAPOR1, ELK3, ELN, ELOVL7, EMP1, ENC1, EPB41L4A, EPHA10, EPHB1, EQTN, ERICH2, ERICH6B, ERRFI1, ETS1, F2, FAH, FAM135B, FAM13A, FAM162B, FAM170B, FAM181A, FAM229A, FAM81B, FANCD2OS, FANK1, FAP, FAT4, FATE1, FBN3, FBXL7, FGL1, FITM2, FLNB, FLYWCH1, FNDC5, FNDC8, FREM1, FSCB, FSCN3, GALNTL5, GAPDHS, GARIN1A, GARIN1B, GARIN2, GARIN3, GARIN5B, GASK1B, GATA6, GGN, GK2, GLT6D1, GOLIM4, GPR18, GPX1, GSG1, GSR, GSTA1, GSTO2, GTSF1, GTSF1L, GUCA1A, HCFC1R1, HDDC3, HDGFL1, HECTD2, HEG1, HEYL, HIVEP2, HMGB4, HOMER1, HORMAD2, HPCAL4, HSPB9, HSPH1, IFRD1, IGFBP7, IL2RG, INCA1, INF2, INSL3, IQCF2, IQGAP1, ITGA5, ITGA6, ITGB3, ITGBL1, ITPR1, IZUMO4, JMJD1C, JMY, JPH4, KATNAL2, KCNC4, KCP, KIF17, KIF2B, KIF5C, KLHL10, KLHL4, KRT84, LAMA4, LAMA5, LAMB1, LELP1, LEMD1, LFNG, LHX6, LIN7A, LONRF3, LOXL4, LPAR6, LRRC14B, LRRC18, LRRC46, LRRC73, LRRC74A, LRRN2, LTBP1, LYPD4, LYSMD3, LYVE1, LYZL4, LYZL6, MACF1, MAEL, MAFB, MAK, MAP1B, MAP3K2, MARCKSL1, MBOAT2, MCHR1, MDK, ME3, MEGF10, MEIG1, METTL21C, MGP, MIF4GD, MLF1, MLLT3, MMP9, MPO, MROH2B, MROH5, MROH7, MS4A13, MS4A5, MTFP1, MTX1, MYH14, MYLK3, MYLK4, MYO1E, MYZAP, NABP1, NDC80, NDRG4, NFIC, NID2, NKG7, NMRK2, NOL3, NR1D1, NREP, NTN4, NUPR2, OAZ3, ODF1, ODF4, OLFML2B, OPLAH, OSBP2, OSBPL10, OTUB2, P2RX5, P4HA3, PAIP2B, PALD1, PAQR5, PCDH12, PCK2, PCSK4, PDCL2, PDE6H, PDHA2, PDILT, PELI3, PFKFB4, PFN2, PFN3, PGK2, PGPEP1L, PGRMC1, PHF7, PHGDH, PHYHIPL, PI15, PLA2G4F, PLAAT5, PLCB1, PLCB4, PLCL1, PLEKHG1, PLEKHG5, PLOD2, PLXNA2, PLXND1, PMFBP1, POM121L2, POSTN, PPIC, PPM1E, PPP1R42, PPP3R2, PRCP, PREX2, PRF1, PRKG1, PRM1, PRPS1L1, PRR30, PRRG3, PRSS33, PRSS37, PRSS54, PSAT1, PTGER4, PTGES, PTPN12, PTPRB, PTX3, PXDN, RAB3C, RCSD1, REEP6, RET, RGMB, RHCG, RIBC2, RNF125, RNF148, RNF17, RNF32, ROCK2, ROPN1, ROPN1L, RORC, ROS1, RPGRIP1, RPL10L, RRBP1, RSPH1, S100G, SAMD11, SAXO4, SEC14L2, SELENOW, SEMA4B, SERPINA5, SERPINH1, SERTAD4, SGMS2, SHISAL1, SHROOM4, SIAH3, SIPA1L2, SLC16A3, SLC16A6, SLC26A8, SLC35G6, SLC38A3, SLC5A3, SLC60A1, SLC67A2, SLC9A8, SLC9D1, SLCO2A1, SLCO2B1, SLITRK2, SMCP, SNED1, SORD, SPA17, SPACA3, SPACA4, SPAG6, SPARC, SPATA16, SPATA18, SPATA19, SPATA20, SPATA21, SPATA3, SPATA31F1, SPATA32, SPATA6, SPATC1, SPATS1, SPEM1, SPHKAP, SPMAP2, SPMIP10, SPMIP9, SPPL2C, SRSF12, ST8SIA1, STAT4, STMN1, SUN3, SUN5, SYCE1, SYNGR4, TBATA, TBC1D21, TCF7L1, TCP11, TEKT1, TEKT2, TEKT3, TEKT5, TEKTL1, TESMIN, TET2, TEX35, TEX38, TEX9, THEM4, TM4SF18, TMCO5A, TMEM190, TMEM210, TMEM217, TMEM232, TMEM247, TMEM89, TMIGD3, TNFAIP2, TNFRSF25, TNP1, TNP2, TP53I11, TPM4, TPPP2, TRAPPC9, TRH, TRIM17, TRIM42, TRIM69, TRMT9B, TRPT1, TSSK2, TSSK6, TTC12, TTC23L, TTLL10, TUBA3E, TUBA4A, TUBA8, TXNDC8, UBQLN3, UBQLNL, UCP2, UPP1, USP5, USP50, VASH1, VWA1, VWA3B, WNT3, WWTR1, XIRP1, YBX2, YES1, ZMYND10, ZNF366, ZNF711, ZNRF4

Column: genes-11-00183-s001.xlsx-Table_S6-Unnamed_2
Caption: Click here for additional data file
Genes (111): ABHD2, ACTC1, ACTR1A, ADAMTS2, AIF1, AKIRIN2, ARC, ARF4, ARG2, ARHGAP15, B4GALT1, BAG3, BMP2, C3, C5, CALM2, CARMIL2, CAV1, CCR7, CD28, CD3E, CD79A, CDKN1A, CHAC1, CLSTN2, CMKLR1, CNMD, CNTFR, CNTNAP2, CREB3L2, CRISPLD2, CRKL, CXCR3, DAAM2, DCLK2, DOCK2, DUSP10, DYRK1B, EHD2, EMP1, ENC1, EOMES, F2RL1, FGFR3, FGFR4, FGFRL1, FOXO1, GADD45B, GADD45G, GLUD1, HAVCR2, HOXA3, HPSE, IFRD1, IKZF1, IL2RB, INSIG1, ITGB3, ITGB7, KLF15, KLHL40, LIMD1, LPL, LTB, MEDAG, METRNL, MST1, MYC, MYH9, MYO16, NTN4, NUGGC, NUMBL, PBLD, PITX3, PLAC8, PPARA, PPARD, PPARGC1A, PRKACA, PRKG1, PTPN22, PTPN6, RASGRP1, RET, ROS1, RRAD, SASH3, SHROOM4, SMAD4, SNAI2, SPINT1, STAT3, STK40, TBX15, TBX21, TBX3, TGFBR2, THBS1, THOC6, TIPARP, TNF, TNFAIP1, TNFRSF12A, TNFSF14, WDTC1, YWHAG, ZBTB46, ZC3H12D, ZFP36L2, ZMYND10

Column: genes-11-00183-s001.xlsx-Table_S7-Table_S7_The_correlation_analysis_of_multiple_traits_and_traits_associated_DEGs_in_the_two_sheep_breeds
Caption: Click here for additional data file
Genes (102): ACVRL1, ADAD1, ADAMTS7, ADAMTS9, ADGRA2, ADIPOQ, AFAP1L2, AIF1, ARC, BSCL2, C3, CALR3, CAPZA3, CCDC63, CD3E, CDK6, CFAP221, CFAP263, CNMD, COL3A1, COMP, CREB3L2, CRISPLD1, DCLK1, DKKL1, DLC1, DNAAF1, DNAH11, DPCD, EDNRB, EMP1, ENC1, EPHB1, F2, FAT4, FLNB, FNDC5, FREM1, FSCN3, GPX1, GTSF1, HEG1, HEYL, HPCAL4, IFRD1, IGFBP7, IQGAP1, ITGA5, ITGA6, ITGB3, ITPR1, KCP, KRT84, LAMA4, LAMA5, LAMB1, LFNG, LHX6, LTBP1, MACF1, MAFB, MEGF10, MLF1, MLLT3, MMP9, MPO, MYH14, MYLK3, MYO1E, NFIC, NMRK2, NOL3, NTN4, ODF1, ODF4, OSBP2, PCDH12, PDE6H, PLCB1, PREX2, PRKG1, PRPS1L1, PTGER4, RAB3C, RET, RNF17, ROCK2, ROPN1, ROS1, RPGRIP1, SHROOM4, SLITRK2, SPAG6, SPARC, SPATA19, SPATA6, SPEM1, TBATA, TMEM190, WWTR1, YBX2, ZMYND10
